Gene lists read by software from the paper's tables and supplementary files (Rummagene). Names were converted to human gene symbols, whatever the organism studied; row order is not kept.

Genes (6): CIB1 DCC DPYD ESR1 GLCCI1 SGF29
Column: 42003_2024_6686_MOESM1_ESM.pdf-5-MIR4318_CELF4

Paper: PMC11377709
